Paper: PMC10561432
Gene lists read by software from the paper's tables and supplementary files (Rummagene). Names were converted to human gene symbols, whatever the organism studied; row order is not kept.

Column: 12915_2023_1713_MOESM8_ESM.xlsx-Figure_S5-Figure_S5A
Caption: 4: Fig. S4, and Additional file 5: Fig. S5 are provided in Additional file **8**  Additional file 8. Individual data values
Genes (18): ATP5F1A CIDEA COX5A COX5B COX7A1 COX7A2 COX7B COX8A DIO2 EBF2 FABP4 GADD45A LEP PPARGC1A PRDM16 TBX1 UCP1 UQCRC1
